Source: Rummagene, which extracts columns of genes from supplementary tables. Genes are given as human symbols even where the study used another organism, and not in the table's order.

Genes (18): HDAC10, HDAC5, HDAC7, HDAC9, SIRT3, HDAC4, SIRT6, HDAC8, HDAC1, SIRT5, SIRT7, SIRT2, HDAC6, HDAC11, HDAC3, SIRT4, HDAC2, SIRT1
Column: pjab-93-297.nxml--Genes
Caption: been developed for all of the HDAC genes and their phenotypes were characterized (Table **1**)  Apparent phenotypes of gene knockoutsHDAC1HDAC2HDAC3HDAC4HDAC5HDAC6HDAC7HDAC8HDAC9HDAC10HDAC11SIRT1SIRT2SIRT3SIRT4SIRT5SIRT6SIRT7

Paper: PMC5489435
